Paper: PMC5712290
Source: Rummagene, which extracts columns of genes from supplementary tables. Genes are given as human symbols even where the study used another organism, and not in the table's order.

Column: 13238_2017_Article_400.pdf-13-able_2_continued
Genes (5): FOLH1, KDR, MUC1, MUC16, PSCA
